Paper: PMC10841581 (part 2 of 2)
Source: Rummagene, which extracts columns of genes from supplementary tables. Genes are given as human symbols even where the study used another organism, and not in the table's order.

Column: NIHMS1948195-supplement-3.xlsx-ESO_counts-Gene; NIHMS1948195-supplement-3.xlsx-ESO_props-Unnamed_0; NIHMS1948195-supplement-3.xlsx-LUNG_counts-Gene; NIHMS1948195-supplement-3.xlsx-LUNG_props-Unnamed_0; NIHMS1948195-supplement-3.xlsx-GASTRIC_KS5_counts-Gene; and 3 more
Genes (279): ACER3, ACTMAP, ACTN4, ADAM32, ADGRA2, ADRB3, AGT, AIM2, AKT2, ALG8, ALKBH4, AP3M2, AQP11, ARMC10, ASH2L, ATP23, ATPSCKMT, AVIL, BAG4, BATF, BEX1, BEX2, BLK, BLVRB, BRF2, BRIP1, BRMS1L, BST2, C19orf12, C19orf47, C2, C8orf48, C8orf74, CADPS, CALCA, CALCB, CALCR, CAPN5, CAPN9, CCKBR, CCND1, CCT5, CDK4, CDK6, CFI, CGA, CHIA, CHRNA9, CHST4, CLC, CLPB, COQ8B, COX7B2, CPT1A, CSN1S1, CSN3, CSTA, CTDSP2, CXCR3, CYP17A1, CYP51A1, DAP, DAPP1, DDHD2, DEFB134, DHX40, DLC1, DLK1, DNAJC2, DYRK1B, DYRK2, EAPP, ECH1, EEF2KMT, EGFR, EID2B, EIF3K, EIF4EBP1, ELF5, EPHX4, ERLIN2, FAM167A, FAM177A1, FAM86B1, FBL, FBXO17, FBXO27, FDFT1, FGF19, FGF3, FGFR1, FGFR1OP2, FGG, FOXA1, GAB2, GABRA6, GABRG2, GAGE12B, GAGE12I, GAGE2E, GAGE4, GAGE5, GAL, GARIN3, GATA4, GATAD1, GC, GJB5, GKN1, GMFG, GOT1L1, GPAT4, HBE1, HCAR1, HEPACAM2, HIPK4, HTRA4, IGHMBP2, IKBKB, IL20RB, IL23A, IL2RG, INS, IRAK3, KCTD14, KCTD21, KLHL9, KRAS, KRIT1, KRTAP5-6, KRTAP5-9, LACRT, LETM2, LGALS13, LGALS14, LGALS4, LGALS7B, LHX8, LRG1, LRRC32, LRTOMT, LSM1, LTO1, MDM2, MED10, MET, METTL1, MKRN3, MLN, MRPL21, MRPL48, MRPS12, MRPS17, MS4A10, MSRA, MTERF1, MTMR9, MYEOV, MYL1, MYOD1, NACA2, NARS2, NCCRP1, NFKBIB, NIPBL, NSD3, NSUN2, NUMBL, OAS2, OR51M1, OR51Q1, OS9, PAAF1, PADI3, PAF1, PAK1, PAK4, PCSK1, PF4, PIK3CA, PLD3, PLEKHF1, PLPBP, PLPP5, PMPCB, POP4, PPM1D, PPM1E, PPP1R3B, PPP2R3C, PRORP, PRR11, PSMA6, PSMC2, PSMC4, RAB11FIP1, RAB3IP, RAB6A, RAB6B, RAP1A, RBM48, RIMOC1, RLF, RNF112, RPS16, RPS6KB1, RTL8A, RTL8B, RTL8C, SAMD4B, SARS2, SAXO6, SCG3, SCGB1A1, SCGB1D2, SCGB2A2, SEC61G, SERTAD1, SERTAD3, SFTPB, SGK2, SHKBP1, SIRT2, SKA2, SLC20A2, SLC25A21, SLC28A2, SLC35E3, SNRPA, SPACA1, SPMIP5, SRP54, SRPX2, ST3GAL4, STAR, SUPT5H, TACC1, TBXAS1, TES, TESMIN, TH, THAP12, THRSP, TIMM50, TM2D2, TMEM171, TMEM71, TMPRSS11B, TMPRSS3, TNNC1, TNP1, TP53, TPCN2, TPH1, TRIM29, TRIM37, TRIM48, TRIM60, TSFM, TSPAN31, TSPYL6, TTC29, TTC9B, TUBD1, UGT2B4, UGT2B7, UQCRFS1, URI1, USP32, VMP1, VPS50, VTN, YEATS4, YPEL1, ZFP36, ZFP37, ZNF546, ZNF556, ZNF705D

Column: NIHMS1948195-supplement-3.xlsx-ORAL_counts-Gene; NIHMS1948195-supplement-3.xlsx-ORAL_props-Unnamed_0; NIHMS1948195-supplement-3.xlsx-PANCREAS_counts-Gene; NIHMS1948195-supplement-3.xlsx-PANCREAS_props-Unnamed_0; NIHMS1948195-supplement-3.xlsx-GASTRIC_R175H_counts-Gene; and 1 more
Genes (344): ABCF3, ACER3, ACTL6A, ACTMAP, ACTN4, ADAM32, ADGRA2, ADRA2C, ADRB3, AGT, AIM2, AK3, AKT2, ALG3, ALG8, ALKBH4, AP2M1, AP3M2, AQP11, ARMC10, ASH2L, ATOSB, ATP11B, ATP23, ATPSCKMT, AVIL, BAG4, BATF, BEX1, BEX2, BIRC2, BLK, BLVRB, BRF2, BRIP1, BRMS1L, BST2, C19orf12, C19orf47, C2, C8orf48, C8orf74, CADPS, CALCA, CALCB, CALCR, CAPN5, CAPN9, CCKBR, CCND1, CCT5, CD274, CDC37L1, CDK4, CDK6, CFI, CGA, CHCHD2, CHIA, CHRNA9, CHST4, CIRSR, CLC, CLPB, COMMD2, COQ8B, COX7B2, CPT1A, CREB3, CSN1S1, CSN3, CSTA, CTDSP2, CTTN, CXCR3, CYP17A1, CYP51A1, DAP, DAPP1, DCPS, DCUN1D1, DDHD2, DEFB134, DHX40, DLC1, DLK1, DMAC1, DNAJC19, DNAJC2, DVL3, DYRK1B, DYRK2, EAPP, ECH1, EEF2KMT, EGFR, EID2B, EIF3K, EIF4EBP1, ELF5, EPHX4, ERBB2, ERLIN2, FADD, FAM167A, FAM177A1, FAM86B1, FBL, FBXO17, FBXO27, FDFT1, FGF19, FGF3, FGFR1, FGFR1OP2, FGG, FOXA1, GAB2, GABRA6, GABRG2, GAGE12B, GAGE12I, GAGE2E, GAGE4, GAGE5, GAL, GARIN3, GATA4, GATAD1, GBA2, GC, GJB5, GKN1, GMFG, GOT1L1, GPAT4, GSTP1, HAUS6, HBE1, HCAR1, HEPACAM2, HIPK4, HTRA4, IGHMBP2, IKBKB, IL20RB, IL23A, IL2RG, IL33, IMPA2, INS, IRAK3, KCNMB2, KCTD14, KCTD21, KLHL9, KRAS, KRIT1, KRTAP5-6, KRTAP5-9, LACRT, LAMP3, LETM2, LGALS13, LGALS14, LGALS4, LGALS7B, LHX8, LLPH, LRG1, LRRC32, LRTOMT, LSM1, LTO1, MAP2, MCCC1, MDM2, MED10, MET, METTL1, MFN1, MKRN3, MLN, MMP10, MMP14, MMP7, MRPL21, MRPL48, MRPS12, MRPS17, MS4A10, MSRA, MTERF1, MTMR9, MYEOV, MYL1, MYNN, MYOD1, NACA2, NARS2, NCCRP1, NFIB, NFKBIB, NIPBL, NIPSNAP2, NSD3, NSUN2, NUMBL, OAS2, OR51M1, OR51Q1, OS9, PAAF1, PADI3, PAF1, PAK1, PAK4, PANX1, PCSK1, PDCD1LG2, PDGFB, PF4, PGAP3, PIGO, PIK3CA, PLD3, PLEKHF1, PLGRKT, PLPBP, PLPP5, PLPP6, PMPCB, POP4, PPFIA1, PPM1D, PPM1E, PPP1R3B, PPP2R3C, PRKCI, PRORP, PRR11, PSMA6, PSMC2, PSMC4, PUM3, RAB11FIP1, RAB3IP, RAB6A, RAB6B, RAP1A, RBM48, RCL1, RGP1, RIMOC1, RLF, RNF112, RPS16, RPS6KB1, RRAGA, RTL8A, RTL8B, RTL8C, SAMD4B, SARS2, SAXO6, SCG3, SCGB1A1, SCGB1D2, SCGB2A2, SEC61G, SERTAD1, SERTAD3, SFTPB, SGK2, SHKBP1, SIRT2, SKA2, SLC20A2, SLC25A21, SLC28A2, SLC35E3, SNAPC3, SNRPA, SPACA1, SPMIP5, SRP54, SRPX2, ST3GAL4, STAR, STARD3, STOML2, SUMF2, SUPT5H, TACC1, TBL1XR1, TBXAS1, TES, TESK1, TESMIN, TH, THAP12, THRSP, TIMM50, TM2D2, TMBIM4, TMEM123, TMEM171, TMEM71, TMPRSS11B, TMPRSS3, TNNC1, TNP1, TP53, TPCN2, TPH1, TRIM29, TRIM37, TRIM48, TRIM60, TSFM, TSPAN31, TSPYL6, TTC29, TTC9B, TUBD1, UGT2B4, UGT2B7, UQCRFS1, URI1, USP32, VCP, VMP1, VPS50, VTN, XXYLT1, YEATS4, YES1, YPEL1, ZFP36, ZFP37, ZMAT3, ZNF546, ZNF556, ZNF705D
